Source: Rummagene, which extracts columns of genes from supplementary tables. Genes are given as human symbols even where the study used another organism, and not in the table's order.

Genes (819): SMO, ABCD4, ECPAS, LAPTM4A, NTN4, TAMALIN, DECR1, TRPC3, APBA2, VWA3A, FRRS1L, SMC3, POU2F1, DMXL2, RASAL2, SLC39A10, MID1, BCAT2, ACLY, HSPB8, IRAG1, ANKRD50, SMURF1, ATF6B, GRAMD1C, SUB1, UNC80, BCAR3, PLSCR4, PLCD1, CBLN4, SLC12A5, DNAJC6, HABP4, SLC35G5, ATXN7L3, USP40, ROM1, LCAT, DGKZ, TMPRSS12, HMGN3, GLRA2, GABRA4, BOC, FCGR3B, HPS5, ADGRA3, C16orf89, EIF4E3, SLC25A28, RAB34, KCNV1, EYA1, NQO1, NALCN, ADD2, PTCD3, JUN, IDH3A, SYT4, PI4KA, SNX12, YWHAG, FOXG1, NSRP1, SLC44A2, SEZ6, WSB2, TMEM150A, ERBB2, XPNPEP1, NDUFAF4, ALDH1L1, KCNF1, ZNF844, PREPL, YPEL2, STON2, PCSK1, UGGT2, PLEKHA7, OSTN, VWF, LGI2, CACNA1H, ACAA2, CACNA1G, LHX6, SLC7A2, KCNA6, GRAMD2B, HIF3A, HVCN1, ZMAT1, CRYL1, LRRTM3, TSC22D4, KCNA3, PCDHGC4, TRUB1, NEK1, TTC17, MCHR1, MSL1, ETFDH, RIBC1, RFX4, EPHA3, CIMIP5, STXBP5, PRKCE, SLC25A20, GNB1, CERS6, CHIC1, ACADS, PLEKHA2, EEIG2, ADI1, BTBD7, ATP6V0E1, TMEM170A, AMT, MYO6, HDAC9, TIPRL, FBLN7, ABHD4, MAP2, CABLES1, DLG2, IZUMO4, SCAMP2, PHKG1, PPP2R2B, HADHB, LPAR3, UBFD1, TPD52L1, NGEF, NPTX2, TMX4, CLCN4, PANX1, DUSP6, CNR1, MDK, PLK3, SV2B, GINM1, HS6ST2, P2RX2, GREM2, NSG2, RELN, C21orf140, PLPPR5, CALML4, PENK, TLN2, DLGAP1, HMGCS1, SVOP, SYT11, MXI1, BDNF, NECAP1, RGR, EPHA5, LGALS3, TOMM70, CFLAR, DNM3, RPS6KA3, KIAA0513, PCDHGC5, WDR7, SULF1, NPAS3, APOBEC2, HUNK, PTPRO, DCXR, MARCHF4, ETV5, UHMK1, CLTC, GATAD1, CHL1, PAM, TMEFF2, GNL1, ECH1, RCAN2, PHIP, SHMT1, HECW1, MPP7, APBB1, CHD5, CLVS1, FAM222B, TIMM17A, STYXL2, NXPH2, DOK6, CBY1, AMOTL1, FMNL1, PTPN3, TMEM178B, DOCK3, PHGDH, LMAN2L, NETO1, FKBP10, SLC16A9, PRICKLE1, SELENOI, ID4, HEATR4, SLC4A10, FAM167A, KIAA1549L, TPI1, NELFCD, OR7D2, ZNF75A, SNX25, ABHD1, PTPRR, USP32, TNFRSF17, ANKRD52, C4B, ATF7, NETO2, ZMYM5, RPS6KA6, RNF182, SLC14A1, KCNS3, SERINC3, TMBIM1, CDHR3, SCG2, LASP1NB, FAM234A, TTYH1, GPT2, SMIM10L2A, STK33, TNFRSF11B, PPM1H, PSKH1, RAP1GAP2, RASGRF1, ADD3, KCNK2, FAR2, FOSB, TBL1X, RHOBTB3, TOMM20, COL17A1, ZFHX4, SYTL5, NACC1, SPRN, ZNF483, LANCL1, KCNK3, SUCLG2, GRIA1, GDA, TBC1D9, DIPK2B, ODR4, EPHX1, ACTR3, HDHD2, FAM171B, CAMK2D, ELMOD3, ZNF814, RIMS1, HMBOX1, CPT1A, EGR3, CRHBP, C4A, CRYM, PALLD, KCNC1, MICOS10, GNPNAT1, ADGRB2, TAC1, CELSR2, PRPH2, IFT57, MGST1, WDR37, ADO, AKAP5, CCK, PGAM1, SSPN, LRRN2, VKORC1L1, ALDH6A1, NCALD, FTO, TRAF3IP2, DHTKD1, ARL4D, FAM110B, EMX2, UBASH3B, ZFTA, AZIN1, PIK3CB, ITPR1, ADSS2, C4orf36, RAB15, C10orf105, LBH, NUP155, USP12, EFR3A, SLC25A37, OCA2, LGI4, SFSWAP, DGKB, PRKCZ, PHF24, GID8, GBA1, SST, SARS1, GLYR1, TSPYL4, IL3RA, SPTBN2, SEZ6L, AP1S1, FGF13, UBQLN1, CCND2, ZFYVE21, ASCC2, HADHA, HMGB2, S100A1, STUM, ANXA3, GATM, GLS, C8orf34, BBOX1, HCN1, C2orf68, DBNL, DLAT, SLC6A1, HSPA8, AHCYL1, HSPA12A, SMARCD2, SLC1A1, STOX1, MLC1, FBXO41, LIMD1, CAND1, SUMO3, CYCS, LEMD3, CTDSPL, DLG3, DLG4, MCCC2, ADRA1B, PAPLN, ABTB3, CHDH, NNAT, RAB3C, BLTP2, CNTNAP2, RASD1, PLD5, TPRG1L, OPRK1, HECA, GPR12, ABCC11, ATP2B2, ALDH4A1, RAB3B, ROCK1, MARK1, ADHFE1, FBF1, RFX2, ENTPD2, MOAP1, PTTG1IP, CFAP126, RGS8, LRP10, ACSL4, VIT, DENND11, NAA60, TNFSF18, ESF1, TMEM183A, SPINT2, YWHAZ, MEF2D, GPR61, DAPK2, VGF, RIDA, CRH, ECI2, EOLA1, PLIN5, ATG16L1, RPH3A, SLC36A1, PEX26, FRAS1, ITGAX, AGT, MAFB, ARHGAP20, ZIC5, CDH10, KIF6, EFEMP2, SPRING1, KIF21B, HACE1, MTPN, NEK2, POM121, VPS13D, GJD2, ATP6V1A, ANKRD49, EYA2, METTL13, KIT, GLIS3, RUFY4, ENSA, NR1D1, NELL1, SLC2A3, VPS41, RCVRN, PBXIP1, CCDC142, OFD1, KCNH1, SLC9A9, PAFAH1B1, MGAT3, CHRM4, GOLGA1, TOLLIP, ARX, DOCK11, ILDR2, TST, EGR1, TCF7L2, ZNF268, MYBPC1, JOSD1, OSBPL3, KIF1B, ARF3, UNC13A, SPRY4, SLC38A3, CNTN6, NBEA, PYROXD2, PLD2, GPR158, SLC52A1, UBE2N, AGA, CHRM2, PHF19, CLU, KLHL14, SYT13, RAP2A, NAA30, MANEAL, DGKI, CORO1A, DLEC1, STK17B, ARHGEF26, TPCN1, IFITM3, GSKIP, CDK5R1, INPP5F, MCFD2, STK24, KLF15, CLASP2, FAM107A, CDK5R2, ACOT11, NRIP3, LPGAT1, LRRC55, SLC6A17, SPIN3, AAGAB, ATP1A3, TMT1A, AKAP11, CPSF6, TSGA10, SLC27A4, CAPZA2, ANKRD18B, ACSS1, SOWAHA, GLT1D1, CEP290, ID3, SLC32A1, KCNC2, SCRG1, GSDMB, HMGCL, PRDM16, AP4S1, MLXIP, SORCS3, IL17RB, GALNT17, NAP1L5, CALM3, METAP1, DIP2C, ZNF546, MORF4L2, GRIK3, COL12A1, ZRSR2, LEPROT, VIP, CALCOCO2, OPN3, HIVEP2, FGFRL1, DONSON, GRK3, PTPRN2, AP1AR, MAF, INPP4A, PHACTR1, PRKACB, PRPF38A, TECR, SLC2A13, MAPK8, PLIN4, CHRNB2, LILRA2, KCNK1, PITPNB, APP, OLR1, PLIN1, SUSD1, DCAKD, COPS4, TRPC5, DLGAP3, CHMP4A, ACO1, TESC, MVP, ECHDC2, EPHA10, PSME3, PTPRN, CHPF2, CHGB, MNS1, LASP1, PRR11, PNMA1, RHOJ, MLLT11, TMEM132D, TULP3, SAMSN1, TAGAP, CSF1, ARRB1, BECN1, CWF19L2, BSN, CEP170B, NPL, RAB35, RIMBP2, GALNT11, FGGY, CHPT1, MYO5B, CERK, DCLK1, C3orf80, EML3, MAPK9, CADPS, CGREF1, ARPP19, GLUD1, FAM161A, CD81, REST, ALDH7A1, NR4A3, ITGB4, AGAP2, LINGO1, SYCP2, USP3, ANKS1A, NR4A2, CHI3L1, KCNAB1, NDRG2, ATRN, CP, BLTP3B, PPARA, RHOBTB2, POLE2, C1QL3, MAS1, KCNA1, GSK3B, SMIM10L2B, HAPLN1, TRNAU1AP, NR4A1, TPP1, DTNA, SHISAL1, ETNPPL, PRKAR1A, OSBPL10, ACY1, GPAM, FGL2, SULT1C4, MMP24, C11orf87, ZNF442, TRAF3, DRC11, AKAP6, CHST14, CLSTN3, CX3CL1, DIRAS2, BCAT1, MAP2K1, ZYG11B, GNG4, PNMA2, PTK6, TMEM120A, LARGE1, WASF2, ASIC2, GAS7, PRODH, NTSR2, REPS2, RBMX2, PPP1R14C, GRSF1, SLIT2, ATP6V0A1, ALDH2, PPFIA1, HECTD4, GABRD, BAG3, NXPH3, CLSTN1, ROBO3, NPPC, XKR6, RALGPS1, KYAT1, CCNY, CPT2, SLC3A1, SGTB, LHFPL4, CHD3, ARHGAP19, SLC30A9, TMEM121B, GAD2, DNALI1, DUSP4, LIMK2, TRMT9B, INSYN2A, CNTNAP1, C1orf21, TMEM216, PANK3, RTL6, PIK3IP1, SLC38A1, HSD17B6, NXPH1, TMEM192, CIRSR, TPD52L2, FAXC, ZBTB20, NFATC1, MICA, VTI1B, PIP5K1B, SELENBP1, SSTR2, HNRNPA0, GNG12, G3BP2, PAX6, TRIM4, RAMP1, BRPF3, MRPS30, DCLRE1C, B3GALT2, SOWAHB, SBK1, PHF21B, LPIN1, CD86, PPM1E, BORCS5, TMEM263, CYRIA, SLC2A4, KIF3C, PLIN2, NEK9, KAT14, NDEL1, ZCRB1, AQP1, YWHAH, DYRK4, ANK1, STK38, DPP10, KRCC1, TMBIM6, ATP9A, SOX1, PHYHD1, CDA, CAMK4, FBXO9, GALNT15, DUSP3, ZNF432, RASGRP1, GNG2, NOCT, SLN, AGTRAP, GAD1, CYP4F11, TTC31, SMAP2, LNX1, SLC9B2, SGK3, VDAC1, SPCS3, LONRF2, VSTM2A, NPY, DLX1, RP9, PAQR9, COG7, VWC2, PRKCB, STC1, CYB561D1
Column: 13073_2017_458_MOESM2_ESM.xlsx-Table_S7-Validated_Genes-Supplemental_Table_7A_Significant_transcripts_DESeq2_FDR_0_05_between_SZ_and_CTL_samples
Caption: one metabolite measured in our dataset to be included in the analysis. Additional file **2**  Supplemental tables S1–S10. (XLSX 349 kb)

Genes (819): SLC3A1, LAPTM4A, LPGAT1, MRPS30, ATF7, SYTL5, TRPC3, RFX2, FAR2, FOXG1, YPEL2, ZFTA, KIT, GNG12, PAFAH1B1, FAM167A, CLTC, SLC14A1, CHDH, ATP6V1A, HIF3A, ARHGAP20, TPI1, ANXA3, ELMOD3, NFATC1, EYA2, HAPLN1, ABTB3, PAM, BBOX1, EMX2, SLC38A3, DENND11, TMEM216, GABRD, ARL4D, PRKCZ, DIPK2B, SLC7A2, PALLD, ACOT11, GATAD1, SMIM10L2A, RAB34, DLG2, PGAM1, NEK2, SLC30A9, SLC36A1, DAPK2, SCG2, CHRNB2, TMEM132D, COL12A1, PBXIP1, C11orf87, RIMS1, DLGAP3, TMEM150A, PDE10A, PPP1R14C, ABHD1, DCLK1, INSYN2A, MXI1, DGKB, IL3RA, PSKH1, PIK3CB, SBK1, NR4A2, COL17A1, USP40, NTSR2, DPP10, C8orf34, HMGN3, SLC9B2, RAB3B, PTPRN2, HMGCL, FAM110B, SOWAHA, SV2B, NDUFAF4, ITPR1, GAS7, EPHX1, GAD1, CAND1, BTBD7, AGAP2, AKAP11, PHF19, LHFPL4, PRPH2, SGK3, CALCOCO2, AMT, PRPF38A, HMBOX1, MAPK8, HABP4, AGT, MCHR1, SLC4A10, PRICKLE1, NETO1, TRAF3, RGS8, ZBTB20, TMEM183A, COG7, GJD2, HCN1, REPS2, ZRSR2, SLC6A1, GRIK3, BOC, MGST1, GABRA4, ITGAX, CIMIP5, FKBP10, TIMM17A, UNC80, MYO5B, CWF19L2, RBMX2, GLS, CHRM2, CAMK4, ATXN7L3, ASIC2, VIP, MCCC2, CAMK2D, ECI2, REST, RHOJ, NPAS3, KCNA3, RASAL2, NXPH1, GNG2, CHPT1, YWHAZ, TECR, SVOP, KIF6, ARRB1, SPTBN2, NCALD, PCDHGC4, TOLLIP, GRK3, HS6ST2, PREPL, LGALS3, PHIP, KCNS3, MLLT11, RAB35, PYROXD2, FBXO41, ZFYVE21, SNX25, GALNT17, GLYR1, MICOS10, CNTN6, SHISAL1, TNFRSF11B, SAMSN1, OR7D2, AP4S1, COPS4, SUMO3, CD86, IDH3A, BLTP2, C4A, SLC2A3, WSB2, SST, FGL2, KCNK1, POU2F1, RPS6KA3, PLD5, CFAP126, SLC25A37, OSBPL10, TMEM170A, FAM222B, KIF3C, EPHA10, DNM3, SCRG1, FGF13, GLUD1, CYCS, CTDSPL, MICA, CHMP4A, FAXC, TST, ALDH1L1, SLC32A1, SMARCD2, KCNAB1, DMXL2, CEP290, NAA60, NEK9, PPM1E, TMEM178B, VWF, FRRS1L, DHTKD1, ZNF432, SYT11, OFD1, CRYM, NXPH3, NOCT, SLC44A2, RCAN2, MAF, TULP3, HMGCS1, CIRSR, C10orf105, ATP9A, NBEA, SLC9A9, TPP1, NTN4, TMT1A, GLIS3, FRAS1, BSN, CHL1, HUNK, MAP2K1, ANKRD49, TOMM70, UHMK1, KRCC1, NPY, SELENBP1, ECPAS, ARHGAP19, PEX26, ALDH6A1, ATF6B, GALNT11, GBA1, DLEC1, VDAC1, GALNT15, LPAR3, NPTX2, BLTP3B, SLC1A1, CGREF1, MPP7, CEP170B, RIMBP2, DLGAP1, LHX6, EFR3A, SLC27A4, ADRA1B, PANK3, INPP4A, EEIG2, SUSD1, ACSL4, ALDH4A1, RPS6KA6, CP, SPIN3, HADHB, HACE1, WDR37, GRAMD2B, HECW1, SSPN, PLSCR4, GNB1, CDK5R2, TMEM121B, APBA2, GRSF1, DCXR, ATP1A3, SLC16A9, FBXO9, DUSP3, XPNPEP1, APP, SGTB, LINGO1, LILRA2, TNFRSF17, CACNA1G, CCDC142, TRIM4, CD81, ANKRD18B, MID1, CYP4F11, CPT2, ADHFE1, NR1D1, CLU, TESC, PTK6, USP12, BECN1, AAGAB, WASF2, TMEM120A, SSTR2, CHD5, NPL, SEZ6L, PHGDH, HNRNPA0, ATP6V0A1, SMAP2, NXPH2, LARGE1, RALGPS1, CYRIA, CDK5R1, PLIN5, OSTN, TMEM192, TSGA10, PPM1H, DONSON, GSDMB, EGR1, TPD52L1, BCAT1, FBLN7, DIP2C, KCNF1, TAMALIN, NAA30, ZNF483, XKR6, PI4KA, DLG3, LRRC55, ZMAT1, CACNA1H, ERBB2, SLC35G5, PPARA, PPP2R2B, CRHBP, SPRN, METTL13, MNS1, TMEM263, IFITM3, GPT2, GDA, MYO6, SULF1, SULT1C4, NACC1, SPRY4, C2orf68, TRMT9B, ZNF75A, MANEAL, VTI1B, FAM171B, AMOTL1, HPS5, TPCN1, KIAA1549L, LASP1NB, TAC1, PRODH, HECA, RHOBTB2, GOLGA1, NSRP1, CPT1A, VSTM2A, STON2, DUSP6, JOSD1, SLN, CYB561D1, GINM1, CHGB, SLIT2, P2RX2, ENSA, DYRK4, HADHA, IZUMO4, ZYG11B, HDAC9, ESF1, HSPB8, CFLAR, GPR61, PPFIA1, NELL1, SPINT2, RASGRP1, CHST14, CORO1A, BCAR3, PHACTR1, PTCD3, CNTNAP2, HSPA12A, NGEF, ROM1, PRKAR1A, PHKG1, SLC25A20, UBQLN1, UGGT2, CCK, NR4A1, GLRA2, RASGRF1, PAPLN, RAP2A, PHF21B, CBY1, LPIN1, SLC2A4, ZFHX4, RPH3A, PTPRO, PTPRR, HSD17B6, ADSS2, RUFY4, PLCD1, HSPA8, PRKCB, MT-ND5, ADI1, SLC38A1, TMBIM6, CHRM4, KCNK2, PTTG1IP, CHD3, KLHL14, ABHD4, SLC2A13, SOWAHB, HMGB2, MYBPC1, NR4A3, RAP1GAP2, RFX4, AGA, LANCL1, STXBP5, ETFDH, TLN2, C1QL3, RP9, CABLES1, CDH10, VKORC1L1, DNAJC6, NEK1, UNC13A, ADGRB2, B3GALT2, SUCLG2, LGI2, CX3CL1, VGF, LRRTM3, LMAN2L, CCNY, EYA1, PLIN2, ACTR3, PIP5K1B, HEATR4, ADGRA3, RASD1, C21orf140, BCAT2, GPR12, SMURF1, SLC6A17, ETNPPL, NELFCD, TRUB1, RAMP1, TMEFF2, MSL1, RAB3C, PANX1, TMBIM1, C1orf21, CSF1, ID4, LIMK2, IL17RB, MVP, TSC22D4, VIT, PLEKHA7, CDHR3, CLCN4, PIK3IP1, DTNA, TMPRSS12, CLSTN1, LEPROT, CLASP2, FGGY, TBC1D9, PTPRN, POM121, TRAF3IP2, AQP1, TTC31, GRIA1, PTPN3, NDRG2, PSME3, MAPK9, BDNF, KCNK3, CHI3L1, CERK, AP1AR, CALML4, GREM2, PCDHGC5, TIPRL, CNTNAP1, DUSP4, ATG16L1, AKAP5, CCND2, PLPPR5, CADPS, AZIN1, RHOBTB3, NOMO2, TPD52L2, FCGR3B, DLX1, EML3, DLAT, SERINC3, EPHA5, MAP2, MAS1, SLC52A1, ATP6V0E1, KCNC1, STK38, ROCK1, MLC1, GPR158, KLF15, KYAT1, PLD2, SMIM10L2B, G3BP2, PNMA2, BAG3, S100A1, FAM161A, ASCC2, DIRAS2, GRAMD1C, TRNAU1AP, KIF1B, STK24, ARX, ANKRD50, AGTRAP, DLG4, DECR1, DGKI, LCAT, ALDH7A1, RNF182, PHYHD1, SNX12, LEMD3, SFSWAP, EPHA3, CLVS1, NUP155, SLC25A28, IRAG1, DOCK3, HDHD2, C4orf36, CHIC1, JUN, DRC11, ADD2, ZNF814, USP32, PITPNB, INPP5F, SOX1, PCSK1, KIF21B, LRRN2, PENK, FAM107A, SELENOI, METAP1, DGKZ, STK17B, ACLY, ACSS1, YWHAG, HIVEP2, LBH, ADO, ATP2B2, EIF4E3, ALDH2, CHPF2, UBFD1, RELN, NNAT, OPN3, RGR, DOK6, MLXIP, SHMT1, NALCN, PRDM16, FOSB, VWA3A, RIBC1, ZCRB1, STK33, SCAMP2, NRIP3, MMP24, ADD3, OCA2, CPSF6, LIMD1, TTC17, RTL6, ZIC5, FBF1, UBE2N, KCNH1, NQO1, WDR7, DCAKD, PLK3, ID3, ZNF442, RIDA, PLEKHA2, TTYH1, GATM, LGI4, YWHAH, KCNA1, EFEMP2, FAM234A, ILDR2, PNMA1, GPAM, KCNV1, TRPC5, TNFSF18, ABCC11, CAPZA2, EGR3, AHCYL1, KCNA6, MT-ND6, PLIN4, MARK1, CALM3, GSK3B, ACAA2, CERS6, RAB15, CRYL1, HECTD4, DOCK11, EOLA1, NECAP1, SORCS3, NAP1L5, ATRN, C16orf89, OSBPL3, VWC2, KCNC2, TSPYL4, LONRF2, ZNF268, ANKS1A, SLC39A10, GSKIP, ARHGEF26, CBLN4, ZNF546, CELSR2, STOX1, ANKRD52, PRKACB, BORCS5, MAFB, USP3, SMO, PHF24, BRPF3, C4B, ZMYM5, TAGAP, TCF7L2, AKAP6, C3orf80, CDA, NETO2, PRR11, LRP10, IFT57, RCVRN, GNPNAT1, DNALI1, ENTPD2, FMNL1, GID8, NSG2, GLT1D1, ABCD4, CRH, NPPC, AP1S1, MTPN, ECH1, SMC3, HVCN1, ECHDC2, MORF4L2, OPRK1, ANK1, ARPP19, FTO, SUB1, PAX6, ROBO3, MEF2D, PLIN1, LNX1, MDK, ACY1, TBL1X, MOAP1, ACO1, ETV5, TOMM20, DCLRE1C, VPS13D, MCFD2, GNG4, PAQR9, DBNL, SEZ6, SYT4, VPS41, SLC12A5, APBB1, STC1, ITGB4, APOBEC2, FGFRL1, LASP1, CLSTN3, MGAT3, ACADS, SPRING1, TMX4, SYCP2, GAD2, CNR1, PRKCE, TPRG1L, ARF3, KIAA0513, POLE2, ZNF844, ODR4, NDEL1, SYT13, SPCS3, GNL1, STUM, OLR1, UBASH3B
Column: 13073_2017_458_MOESM2_ESM.xlsx-Table_S7-Validated_Genes-Unnamed_1
Caption: one metabolite measured in our dataset to be included in the analysis. Additional file **2**  Supplemental tables S1–S10. (XLSX 349 kb)

Paper: PMC5534072
